Paper: PMC7960606
Source: Rummagene, which extracts columns of genes from supplementary tables. Genes are given as human symbols even where the study used another organism, and not in the table's order.

Column: 12022_2020_Article_9661.nxml--Gene
Caption: NSFNMTC is genetically heterogeneous and poorly understood [**1**]  Non-syndromic familial non-medullary thyroid carcinomaFOXE1NKX2-1SRGAP1MAP2K5PLCB1HABP2BROXPOT1NOP53CHEK2NDUFA13TIMM44ANXA3NTN4SERPINA1FKBP10PLEKHG5P2RX5SAPCD1Unknown
Genes (19): P2RX5 POT1 FOXE1 TIMM44 FKBP10 CHEK2 SERPINA1 PLEKHG5 NTN4 ANXA3 BROX NKX2-1 SRGAP1 MAP2K5 NDUFA13 NOP53 SAPCD1 PLCB1 HABP2

Column: 12022_2020_Article_9661.nxml--Gene_gene_location
Genes (5): WRN PRKAR1A APC DICER1 PTEN
